Paper: PMC3208622 (part 1 of 3)
Gene lists read by software from the paper's tables and supplementary files (Rummagene). Names were converted to human gene symbols, whatever the organism studied; row order is not kept.

Column: pone.0027355.s005.xls-HB2_Genes-Unnamed_0
Caption: genes for SKBR3 cell line (P<0.05, >2 fold change; Fig. 2-a1; Dataset S2 & **S5**)  List of significantly up/down-regulated genes/miRNAs as early or late effects of the treatment in three cell lines. (XLS)  Click here for additional data file
Genes (613): ABAT, ABCA1, ABTB3, ACAD11, ACSL5, ACTR3C, ADD3, ADGRE1, ADGRE2, ADGRL2, ADIRF, ADM, ADRB2, ADTRP, AFAP1, AGAP1, AHNAK2, AKR1B15, ALDH2, ALG13, ALPP, AMMECR1, AMMECR1L, ANKDD1A, ANXA6, ANXA9, AP1S1, APOBEC3G, APOL1, APOLD1, APOM, AQP3, ARHGEF28, ARL14, ARMC7, ARMC9, ARRB1, ASAP3, ASPHD1, ASPHD2, ASPM, ASS1, ATP10A, ATP6V0A4, ATP6V1C2, ATP6V1E2, BCAT1, BCL6, BDKRB1, BDKRB2, BEX1, BIRC3, BLVRB, BPGM, BRCC3, BST2, BTN3A1, BTN3A2, C11orf52, C1orf116, C21orf91, C3, CALB2, CAMK2D, CAPN1, CAPS, CASP1, CATSPER1, CAVIN1, CCDC167, CCL20, CCL22, CCL28, CCL5, CCNA1, CCNB1IP1, CCPG1, CD302, CD40, CD44, CD74, CD82, CD83, CDH2, CDKN1A, CEACAM1, CEBPG, CETN2, CFAP300, CFAP70, CFB, CHAC1, CHKB, CHML, CHSY1, CKB, CLDN1, CLDN3, CLTRN, CMPK2, COL13A1, COL1A1, COL4A5, COMMD9, COMT, COXFA4L3, CRABP1, CREB5, CRELD2, CRIP2, CRISPLD1, CRISPLD2, CROT, CSAD, CSGALNACT1, CSRP2, CTH, CTHRC1, CTSH, CTSV, CXCL1, CXCL2, CXCL8, CXXC5, CYGB, CYLD, CYP27B1, DCAF4L1, DDIT3, DDX60L, DEPDC7, DFFB, DHCR7, DKK1, DLGAP5, DMBT1, DNAJC22, DNAL4, DPP3, DRAM1, DUSP9, EDN1, EFHC1, EFHD1, EFNA1, EFNB2, EGFLAM, EIF4EBP1, ELMO3, ELOVL4, ENTREP3, EPB41L1, EPB41L4A, EPHA2, EPS8L1, EPSTI1, ERP27, ETS1, ETV5, ETV7, F2R, FAM24B, FAM89A, FANK1, FAT3, FBLN2, FBLN7, FGF2, FGFBP1, FGFR2, FHOD3, FOLR1, FOSL1, FOXQ1, FREM2, FRMD6, FZD7, G6PD, GABRP, GADD45A, GAL, GALNT12, GARRE1, GATB, GBP1, GBP2, GBP3, GCHFR, GCNT2, GDA, GIP, GIPC2, GJA1, GLIPR1, GLUL, GNAZ, GNB4, GNG11, GOLGA8A, GPCPD1, GPNMB, GPR158, GPS1, GPX4, GRAMD4, GRB10, GREM1, GRTP1, GSTA4, GSTM3, GTSE1, GTSF1, GYPC, H2AC16, H2BC21, H2BC5, H3C10, HACD4, HACE1, HBEGF, HCFC1R1, HCLS1, HEG1, HERC5, HEY1, HKDC1, HLA-B, HLA-DMB, HLA-DRA, HLA-E, HLA-F, HOXA4, HOXA5, HOXA7, HOXC10, HOXC13, HPDL, HRK, HSD11B1, HSD17B11, HSD17B8, HSH2D, HSPA1B, HSPB8, ICAM1, ID2, IDI1, IFI16, IFI27, IFI35, IFI44, IFI6, IFIH1, IFIT1, IFT122, IGDCC4, IGFL1, IL11, IL12RB1, IL1B, IL22RA1, IL23A, IL32, IL36RN, IL6, IL6ST, IMP3, INPP4B, INSIG1, IPO4, IRAK2, IRF7, IRF9, IRS1, ISG15, ISG20, ITGA2, ITGA5, ITGB2, ITGBL1, ITPRIP, JAG1, KAT2B, KDELR3, KIF14, KIF26A, KLF10, KLHDC7B, KLHL24, KLHL29, KLK5, KLK6, KLK7, KLK8, KRT13, KRT19, KRT5, LAMC2, LAMP3, LAP3, LAPTM5, LARGE1, LAYN, LCAT, LCP1, LGR6, LIF, LIPG, LONRF1, LRG1, LRP8, LTB, LTBP2, LTO1, LXN, LY6D, LY6G6C, LY96, LYPD3, MAB21L4, MACF1, MAMDC2, MAP1B, MAP3K8, MATN3, MB, MDP1, MEGF6, MESP1, MFAP2, MGAT4A, MGP, MICAL2, MID1, MILR1, MKI67, MLKL, MMD, MMP14, MOXD1, MPP3, MPZ, MSRB1, MT1M, MUC20, MUC4, MXI1, MYH15, MYL9, NAMPT, NATD1, NCAPD2, NCCRP1, NCEH1, NFE2L3, NFIL3, NFKBIA, NFKBIZ, NHERF1, NIBAN1, NIPSNAP1, NLRC5, NME5, NME9, NOVA1, NR1H3, NR2F2, NRP1, NT5E, NUAK1, NUAK2, NUDT16L1, NUP62CL, OAS1, OASL, ODAPH, OLFML2A, OPTN, OSBPL1A, OSER1, OSR2, P3H2, PADI2, PADI3, PALD1, PALM3, PARP14, PARP8, PARP9, PBX1, PCED1B, PCYOX1, PDCD4, PDSS1, PDZK1IP1, PEBP1, PEG10, PEX11A, PGCKA1, PGP, PHLDB1, PI3, PIERCE1, PIH1D2, PIK3C2B, PIK3CD, PIK3R3, PILRB, PIR, PKP1, PLA2G10, PLAAT2, PLAC8, PLAGL1, PLAT, PLAU, PLAUR, PLCE1, PLEKHG6, PLK1, PLLP, PMAIP1, PNMA8A, POLM, PON3, PPARG, PPM1N, PPP2R1A, PRKAR1B, PRKCD, PROM1, PRR15L, PSAT1, PSCA, PSD3, PSG9, PTOV1, PTPN6, PXDN, QPRT, RAB15, RAB20, RAB26, RAB33B, RAI14, RALGPS1, RAP1GAP2, RARRES2, RASSF2, RBP4, RBP7, RCAN1, RCBTB1, REEP6, RFK, RHBG, RIGI, RNF213, RNF40, RNPC3, RSAD2, RSRP1, RTN4RL1, S100A1, S100A8, S100A9, S100P, S1PR1, SAA4, SACK1D, SACS, SALL2, SCARF1, SCEL, SCG5, SCML1, SDR16C5, SELENBP1, SELENOM, SEMA3C, SERPINA1, SERPINB5, SERPINB7, SERPINE1, SFXN3, SH2B3, SH2D5, SH3BP5L, SLC12A7, SLC15A3, SLC16A14, SLC16A4, SLC1A3, SLC1A5, SLC2A10, SLC2A6, SLC35F3, SLC35G2, SLC40A1, SLC66A3, SLC7A1, SLC7A11, SLC7A7, SLCO2A1, SLITRK5, SMTNL2, SMURF2, SNCG, SNX24, SP110, SP6, SPAG4, SPAG5, SPATA24, SPHK1, SPMIP5, SPOCD1, SPOCK2, SPRY1, SPRY4, SSBP2, ST3GAL1, STAT1, STC2, STEAP1, STEAP4, STMN3, SULF2, SULT2B1, SUOX, SUSD5, SYNE4, SYTL2, TCEA3, TCIM, TFPI, TFPI2, TGFB2, THEMIS2, THSD4, THY1, TINCR, TLE2, TLR2, TLR3, TMC4, TMEM116, TMEM139, TMEM140, TMEM154, TMEM158, TMEM268, TMEM45A, TMEM52B, TMEM92, TMPRSS3, TMT1B, TNC, TNF, TNFAIP3, TNFRSF1B, TNFSF10, TNNI2, TNNT1, TNS4, TOR4A, TP53INP2, TRANK1, TRIB3, TRIM52, TRIM55, TRIML2, TRPV1, TXNIP, UCP2, ULBP2, UPK3B, USP5, VEGFA, VEGFC, VILL, VIM, VSIR, VSTM1, VTCN1, WASF3, WNK4, WNT5A, WRAP53, XAF1, XDH, XG, YBX2, YPEL5, ZBTB1, ZBTB21, ZC3H12C, ZC3H8, ZFP82, ZG16B, ZNF140, ZNF165, ZNF280C, ZNF354A, ZNF385A, ZNF44, ZNF469, ZNF488, ZNF528, ZNF692, ZNF697, ZNF789, ZNF814

Column: pone.0027355.s005.xls-HB2_Genes-Unnamed_3
Genes (13): BST2, CDKN1A, COL1A1, COXFA4L3, GPNMB, ICAM1, IFI16, IFI44, IL32, IL6, ITGBL1, RIGI, RSAD2

Column: pone.0027355.s005.xls-HB2_Genes-Unnamed_6
Genes (129): ABTB3, AGAP1, AKR1B15, APOBEC3G, APOL1, ATP10A, ATP6V1C2, BST2, CCL22, CCPG1, CDKN1A, CFAP70, CFB, CHKB, CKB, CMPK2, COL1A1, COXFA4L3, CSAD, CTH, DDX60L, DNAJC22, EFHC1, EFHD1, ELOVL4, EPB41L4A, EPSTI1, ERP27, ETV7, FAT3, FOLR1, FOXQ1, GABRP, GBP1, GCHFR, GIP, GIPC2, GPNMB, HACD4, HERC5, HLA-DRA, HLA-F, HSD17B11, HSH2D, ICAM1, IFI16, IFI27, IFI35, IFI44, IFI6, IFIH1, IFIT1, IGFL1, IL12RB1, IL22RA1, IL32, IL6, IRF7, IRF9, ISG15, ISG20, ITGBL1, KDELR3, LAMP3, LGR6, LRG1, LTO1, LY6D, LY6G6C, MAB21L4, MFAP2, MT1M, MUC20, NATD1, NCCRP1, NME5, OAS1, OASL, ODAPH, PARP14, PARP9, PDSS1, PI3, PILRB, PLAAT2, PLAT, PON3, PPARG, PPM1N, PRKAR1B, PSG9, RIGI, RSAD2, RSRP1, S100A1, S100A8, S100A9, SDR16C5, SELENOM, SERPINA1, SLC2A10, SP110, SPRY1, STAT1, STEAP4, SYNE4, TGFB2, THEMIS2, TLR3, TMEM140, TMEM45A, TMPRSS3, TNFRSF1B, TNFSF10, TNNI2, TP53INP2, TRIM52, TRPV1, UCP2, ULBP2, VTCN1, WNK4, XAF1, ZG16B, ZNF354A, ZNF469, ZNF488, ZNF692, ZNF789

Column: pone.0027355.s005.xls-HB2_Genes-Unnamed_10
Genes (102): ACSL5, AKR1B15, APOBEC3G, APOL1, APOLD1, ATP6V1C2, BST2, CASP1, CATSPER1, CCL22, CD74, CDKN1A, CFB, CKB, CMPK2, COL1A1, COXFA4L3, CTH, DDX60L, EFHD1, EPSTI1, ETV7, FOLR1, GALNT12, GBP1, GBP3, GDA, GIPC2, GPNMB, HERC5, HLA-B, HLA-DRA, HLA-F, HSD17B11, HSH2D, ICAM1, IFI16, IFI27, IFI35, IFI44, IFI6, IFIH1, IFIT1, IGDCC4, IGFL1, IL32, IL36RN, IL6, IRAK2, IRF7, IRF9, ISG15, ISG20, ITGBL1, LAMP3, LAP3, LAYN, LIPG, LRG1, LY6D, MFAP2, NCCRP1, NLRC5, NME5, OAS1, OASL, ODAPH, OPTN, PARP14, PARP9, PI3, PLAAT2, PLAT, PPM1N, PSD3, PSG9, RIGI, RSAD2, S100A8, S100A9, SCEL, SERPINA1, SH2B3, SLC1A3, SLCO2A1, SPRY1, SPRY4, SSBP2, STAT1, THEMIS2, TMEM140, TMEM154, TMEM45A, TMPRSS3, TNFAIP3, TNFRSF1B, TXNIP, ULBP2, XAF1, ZC3H12C, ZG16B, ZNF469

Column: pone.0027355.s005.xls-HB2_Genes-Unnamed_14
Genes (156): ABCA1, ADTRP, AKR1B15, APOBEC3G, APOL1, ASS1, ATP6V1C2, BEX1, BST2, BTN3A1, BTN3A2, CASP1, CATSPER1, CCL22, CCL28, CCPG1, CD302, CD40, CD74, CDKN1A, CFB, CHAC1, CHML, CKB, CMPK2, COL1A1, COXFA4L3, CRABP1, CTH, CXCL1, DDX60L, DKK1, DNAJC22, DRAM1, EFHD1, EPB41L4A, EPSTI1, ERP27, ETV7, FAT3, FBLN2, FBLN7, FOLR1, GAL, GALNT12, GBP1, GBP2, GBP3, GDA, GIPC2, GNAZ, GPNMB, GSTM3, HACD4, HERC5, HLA-B, HLA-DMB, HLA-DRA, HLA-F, HSD17B11, ICAM1, IFI16, IFI27, IFI44, IFI6, IFIH1, IFIT1, IGDCC4, IGFL1, IL32, IL36RN, IL6, IPO4, IRF7, IRF9, ISG15, ISG20, ITGBL1, KLHL24, KRT5, LAMP3, LAYN, LRG1, LTB, LXN, LY6D, MAP3K8, MFAP2, MGAT4A, MMP14, MUC20, MXI1, MYL9, NATD1, NCCRP1, NFKBIA, NLRC5, NME5, OAS1, OASL, ODAPH, OLFML2A, OPTN, OSER1, OSR2, PARP14, PARP9, PCED1B, PI3, PIK3CD, PLAAT2, PLAT, PPARG, PPM1N, PRKAR1B, PSD3, PSG9, PXDN, RALGPS1, RARRES2, RASSF2, RBP7, RHBG, RIGI, RNF213, RSAD2, S100A1, S100A8, S100A9, SERPINA1, SLC12A7, SLC1A3, SLC2A10, SLC66A3, SPRY1, SPRY4, SULF2, SYTL2, THEMIS2, TMEM140, TMEM45A, TMPRSS3, TNFAIP3, TNFRSF1B, TNFSF10, TXNIP, UCP2, ULBP2, UPK3B, VTCN1, WNT5A, XAF1, YBX2, ZC3H12C, ZG16B, ZNF528

Column: pone.0027355.s005.xls-HB2_Genes-Unnamed_18
Genes (277): ABAT, ACAD11, ACTR3C, ADGRL2, ADM, ADRB2, AFAP1, AHNAK2, ALG13, ALPP, AMMECR1, AMMECR1L, AP1S1, ARMC7, ARMC9, ASAP3, ASPHD2, ASPM, ASS1, ATP6V1E2, BCAT1, BCL6, BIRC3, BPGM, BRCC3, BST2, C1orf116, C3, CAPN1, CAPS, CAVIN1, CCDC167, CCNB1IP1, CCPG1, CD302, CD74, CD82, CD83, CDKN1A, CEBPG, CETN2, CFB, CHSY1, CLDN1, CMPK2, COL1A1, COL4A5, COMMD9, COMT, COXFA4L3, CRELD2, CROT, CSGALNACT1, CSRP2, CTSV, CXCL1, CXCL2, CXCL8, CXXC5, CYLD, DDIT3, DEPDC7, DFFB, DHCR7, DKK1, DLGAP5, DPP3, DRAM1, EDN1, EFNA1, EFNB2, EIF4EBP1, ELMO3, ELOVL4, ENTREP3, EPHA2, EPSTI1, ETV5, FAM24B, FANK1, FBLN7, FGF2, FGFBP1, FGFR2, FOSL1, FREM2, FZD7, G6PD, GADD45A, GARRE1, GATB, GJA1, GNAZ, GNG11, GOLGA8A, GPCPD1, GPNMB, GPS1, GTSE1, GYPC, H2AC16, H2BC21, H2BC5, HACE1, HBEGF, HLA-B, HLA-DRA, HLA-E, HLA-F, HOXA4, HOXA5, HOXA7, HOXC10, HOXC13, HPDL, HSPA1B, ICAM1, IDI1, IFI16, IFI44, IFI6, IFIH1, IFT122, IGDCC4, IL32, IL6, IL6ST, IMP3, INPP4B, INSIG1, IRAK2, IRF9, IRS1, ISG15, ITGBL1, ITPRIP, KIF14, KLF10, KLHL29, KLK5, KLK6, KLK7, KLK8, KRT13, KRT19, KRT5, LAMP3, LCP1, LIF, LONRF1, LXN, LYPD3, MAMDC2, MATN3, MB, MGP, MID1, MKI67, MLKL, MMD, MOXD1, MSRB1, MXI1, NAMPT, NATD1, NCAPD2, NCCRP1, NFE2L3, NFIL3, NFKBIA, NFKBIZ, NHERF1, NIBAN1, NLRC5, NR1H3, NR2F2, NT5E, NUAK2, NUDT16L1, NUP62CL, OAS1, OASL, OPTN, OSBPL1A, OSR2, P3H2, PALD1, PARP14, PARP8, PCYOX1, PEBP1, PEX11A, PGP, PHLDB1, PI3, PIK3C2B, PIK3R3, PIR, PKP1, PLAC8, PLAU, PLAUR, PLK1, PLLP, PMAIP1, PNMA8A, POLM, PPARG, PPP2R1A, PRKCD, PSAT1, PSCA, PTOV1, PXDN, RAB33B, RAI14, RAP1GAP2, RBP4, RBP7, RCAN1, RCBTB1, RFK, RIGI, RNF40, RNPC3, RSAD2, S100A8, S100A9, S100P, SACK1D, SACS, SALL2, SCML1, SERPINA1, SERPINB5, SFXN3, SH2B3, SH3BP5L, SLC12A7, SLC16A14, SLC1A3, SLC1A5, SLC35G2, SLC7A1, SLC7A11, SNCG, SNX24, SP6, SPAG5, SPATA24, ST3GAL1, STC2, STEAP1, SUOX, TFPI2, THSD4, THY1, TINCR, TLR2, TMEM116, TMEM268, TMEM45A, TNFRSF1B, TRIB3, TXNIP, ULBP2, USP5, VEGFA, WASF3, WRAP53, YPEL5, ZBTB21, ZC3H12C, ZC3H8, ZNF140, ZNF165, ZNF280C

Column: pone.0027355.s005.xls-HB2_Genes-Unnamed_22
Genes (203): ABCA1, ADGRE1, ADGRE2, ADIRF, ADRB2, ALDH2, ARL14, ASPHD1, ATP10A, ATP6V0A4, BDKRB1, BDKRB2, BIRC3, BPGM, BST2, C21orf91, CAPS, CCL20, CCL5, CD302, CEACAM1, CFAP300, CFB, CLDN1, CLTRN, COL13A1, COL1A1, COXFA4L3, CREB5, CRISPLD1, CRISPLD2, CSGALNACT1, CTHRC1, CXCL1, CXCL2, CXCL8, CYGB, CYP27B1, DCAF4L1, DDX60L, DMBT1, EGFLAM, EPB41L4A, F2R, FAM89A, FAT3, FGFR2, FOSL1, FREM2, FZD7, GALNT12, GBP1, GCNT2, GDA, GJA1, GLIPR1, GLUL, GOLGA8A, GPNMB, GPR158, GRAMD4, GRB10, GREM1, GTSF1, H3C10, HBEGF, HCFC1R1, HCLS1, HEG1, HERC5, HEY1, HKDC1, HSD11B1, HSD17B8, ICAM1, IFI27, IFI44, IL11, IL1B, IL32, IL6, IRAK2, IRS1, ISG20, ITGA2, ITGB2, ITGBL1, JAG1, KIF26A, KLHDC7B, KLK5, KLK7, KRT13, LAPTM5, LAYN, LCAT, LIF, LIPG, LRG1, LRP8, LTB, LTBP2, LXN, LY96, MACF1, MAP1B, MAP3K8, MB, MDP1, MESP1, MICAL2, MILR1, MPP3, MUC4, MYH15, NCCRP1, NFE2L3, NFKBIA, NLRC5, NME5, NME9, NOVA1, NT5E, NUAK1, OASL, OSER1, P3H2, PADI3, PALD1, PDZK1IP1, PI3, PIH1D2, PIK3CD, PKP1, PLAGL1, PLAT, PLAU, PLAUR, PRR15L, PSCA, PXDN, QPRT, RAB26, RAP1GAP2, S1PR1, SAA4, SACS, SALL2, SCARF1, SCEL, SCG5, SELENBP1, SERPINE1, SH2B3, SLC12A7, SLC15A3, SLC16A4, SLC1A3, SLC2A6, SLC35F3, SLC35G2, SLC40A1, SLC7A7, SLCO2A1, SLITRK5, SNCG, SPHK1, SPOCD1, SPOCK2, SPRY4, STEAP1, SULF2, TCEA3, TCIM, TFPI, TLE2, TLR2, TMEM154, TMEM52B, TMEM92, TMT1B, TNC, TNF, TNFAIP3, TNNI2, TNS4, TRANK1, TRIM55, TRIML2, VILL, VIM, VSTM1, XAF1, XDH, XG, ZBTB1, ZC3H12C, ZFP82, ZNF140, ZNF44, ZNF528, ZNF697, ZNF814

Column: pone.0027355.s005.xls-HB2_Genes-Unnamed_26
Genes (237): ABCA1, ACSL5, ADD3, ADGRE2, ADIRF, ADM, ADRB2, ALPP, ANKDD1A, ANXA6, ANXA9, APOM, AQP3, ARHGEF28, ARRB1, ASPHD1, ATP10A, BEX1, BIRC3, BLVRB, BPGM, BST2, C11orf52, C1orf116, C21orf91, CALB2, CAMK2D, CAPS, CCNA1, CD302, CD40, CD44, CD83, CDH2, CDKN1A, CFAP300, CLDN1, CLDN3, COL1A1, COXFA4L3, CREB5, CRIP2, CRISPLD1, CRISPLD2, CSGALNACT1, CTSH, CXCL1, CXCL2, CXCL8, CXXC5, CYP27B1, DDX60L, DNAL4, DUSP9, EPB41L1, EPB41L4A, EPS8L1, ETS1, FAT3, FGFR2, FHOD3, FOSL1, FREM2, FRMD6, FZD7, G6PD, GADD45A, GDA, GJA1, GLIPR1, GLUL, GNB4, GNG11, GOLGA8A, GPNMB, GPX4, GRAMD4, GRTP1, GSTA4, H3C10, HBEGF, HCFC1R1, HERC5, HRK, HSD17B8, HSPB8, ICAM1, ID2, IFI16, IFI27, IFI44, IL11, IL23A, IL32, IL6, IRAK2, IRS1, ISG20, ITGA2, ITGA5, ITGBL1, JAG1, KAT2B, KIF26A, KLK5, KLK6, KLK7, KRT13, KRT5, LAMC2, LARGE1, LAYN, LIF, LIPG, LTB, LTBP2, LXN, MACF1, MAMDC2, MAP1B, MAP3K8, MB, MDP1, MEGF6, MESP1, MICAL2, MOXD1, MPZ, MUC20, NCEH1, NFE2L3, NIPSNAP1, NLRC5, NME5, NME9, NOVA1, NRP1, NT5E, NUAK1, NUAK2, ODAPH, PADI2, PALD1, PALM3, PBX1, PDCD4, PEG10, PGCKA1, PIERCE1, PIH1D2, PIK3CD, PIK3R3, PKP1, PLA2G10, PLAGL1, PLAT, PLAU, PLAUR, PLCE1, PLEKHG6, PMAIP1, PRKCD, PROM1, PRR15L, PSCA, PTPN6, PXDN, RAB15, RAB20, RAB26, RAI14, RAP1GAP2, RARRES2, REEP6, RIGI, RSAD2, RTN4RL1, S1PR1, SACS, SALL2, SEMA3C, SERPINB7, SERPINE1, SH2B3, SH2D5, SLC12A7, SLC1A3, SLC35F3, SLC35G2, SLC40A1, SLCO2A1, SMTNL2, SMURF2, SNCG, SP6, SPAG4, SPHK1, SPMIP5, SPOCD1, SPOCK2, SPRY4, STEAP1, STEAP4, STMN3, SULF2, SULT2B1, SUSD5, TCEA3, TINCR, TLE2, TLR2, TMC4, TMEM139, TMEM154, TMEM158, TMT1B, TNC, TNFAIP3, TNFSF10, TNNI2, TNNT1, TNS4, TOR4A, VEGFC, VILL, VIM, VSIR, VSTM1, WASF3, XAF1, ZBTB1, ZC3H12C, ZNF140, ZNF385A, ZNF44, ZNF528, ZNF697

Column: pone.0027355.s005.xls-MDA-MB231_Genes-Unnamed_0
Genes (259): AADAC, ABCA1, ADAMTSL4, ADGRG1, ADIRF, ADTRP, ALDH1A3, ALPP, ANKRD30B, ANXA10, AQP3, ARMC9, ASPHD2, ASS1, ATP10A, BBLN, BICC1, BIK, BIRC3, BMP4, BST2, C3, C4BPA, C4BPB, CCDC125, CCDC190, CCDC3, CCL20, CCL26, CD14, CD82, CDH4, CDKN1A, CEMIP, CFB, CFP, CH25H, CHKB, CLDN1, CLDN2, CLEC2B, CLTRN, CMKLR2, CNKSR3, COL1A1, COX7B2, COXFA4L3, CPED1, CSF3, CST1, CST2, CST4, CST6, CTHRC1, CTSS, CXCL1, CXCL2, CXCL8, CXCR4, CYFIP2, CYP1B1, DCAF12L1, DCAF4L1, DENND2A, DEPDC7, DEPP1, DHCR7, DKK3, DMBT1, DRC10, EFEMP2, EID3, ENG, ESRP2, EVA1C, EYA4, FADS2, FAM133A, FAM24B, FAXDC2, FBXO32, FCGBP, FHDC1, FZD4, FZD7, GABARAPL1, GBP2, GCNA, GGT5, GGTLC1, GJA1, GNG11, GNG2, GPNMB, GSAP, H2AC16, H2BC21, H2BC5, HDAC4, HLA-B, HLA-DRA, HNF1B, HOXB6, HPSE, HSD11B1, HTRA1, ICAM1, ID2, IFFO1, IFI44, IFIH1, IFIT1, IGFBP6, IL12RB1, IL1B, IL23A, IL32, IL6, INHBA, INSIG1, IRAK2, IRF7, ISG20, ITGA10, ITGBL1, JCAD, JUP, KISS1, KRT17, KRT86, LAMC2, LAMP3, LAPTM5, LIMD2, LUM, LY6K, LYPD3, MAL2, MAMDC2, MANSC1, MAP3K7CL, MED24, MERTK, MFAP2, MFGE8, MLLT11, MMP3, MT1G, MTMR11, MUC1, NALF1, NANOS1, NFKBIA, NFKBIZ, NMB, NRIP1, NTNG2, NXT2, OASL, ODAPH, PABIR3, PBX1, PCDH7, PDZK1IP1, PF4, PGCKA1, PGM2L1, PI3, PLA2G4C, PLCG2, PLEKHO2, PLXDC2, PMEPA1, POLM, POPDC3, PSG4, PSG5, PSG9, PTGES, PTGS2, PTN, RASSF2, RBMS3, RBP7, RCN3, RGS9, RHOJ, RSAD2, RTEL1, S100P, S100Z, SAA4, SAMD9, SAMD9L, SBSN, SCN3A, SCN9A, SDK1, SELENBP1, SELENOM, SERPINA1, SERPINB2, SGSH, SH3TC2, SIGIRR, SLAMF7, SLC12A8, SLC16A2, SLC1A3, SLC22A3, SLC2A10, SLC4A4, SLC6A8, SLC7A7, SLCO4A1, SNN, SP140, SPHK1, SPP1, SPTLC3, SSX1, STAT4, STC2, STEAP1, STRIP2, TBX4, TCEA3, TCN1, TFPI2, THBD, TMEM139, TMEM154, TMEM88, TMPO, TNC, TNFAIP3, TNFRSF1B, TNFSF15, TNFSF9, TNNT1, TNS4, TPD52L1, TRIB2, TRIB3, TRIML2, TRPM4, TSPAN1, TSPYL5, ULBP2, VCAN, VEGFA, VIPR1, VSTM1, ZBTB1, ZC3H12C, ZG16B, ZNF114, ZNF404, ZNF670

Column: pone.0027355.s005.xls-MDA-MB231_Genes-Unnamed_3
Genes (34): AADAC, ADTRP, C3, CCL20, COL1A1, COX7B2, COXFA4L3, CTHRC1, CXCL1, DCAF4L1, DMBT1, EFEMP2, HSD11B1, ICAM1, IL1B, ITGBL1, KRT86, LAPTM5, MMP3, NXT2, PLA2G4C, POLM, RTEL1, S100P, SAA4, SERPINB2, SLC7A7, SPHK1, SSX1, STC2, TCN1, TFPI2, TSPYL5, VCAN

Column: pone.0027355.s005.xls-MDA-MB231_Genes-Unnamed_6
Genes (117): AADAC, ABCA1, ADTRP, AQP3, ARMC9, C3, CCDC125, CCDC190, CCL20, CCL26, CDH4, CFP, CH25H, CHKB, CLEC2B, COL1A1, COX7B2, COXFA4L3, CST6, CTHRC1, CXCL1, DCAF12L1, DCAF4L1, DEPDC7, DKK3, DMBT1, EFEMP2, EID3, ESRP2, FADS2, FZD4, GABARAPL1, GBP2, GCNA, GGT5, H2AC16, H2BC21, HDAC4, HOXB6, HPSE, HSD11B1, HTRA1, ICAM1, ID2, IFFO1, IFI44, IFIH1, IFIT1, IL1B, IL32, INSIG1, IRF7, ISG20, ITGBL1, KISS1, KRT17, KRT86, LAMP3, LAPTM5, LIMD2, LY6K, LYPD3, MAMDC2, MANSC1, MLLT11, MMP3, MT1G, MUC1, NALF1, NANOS1, NMB, NTNG2, NXT2, OASL, PF4, PLA2G4C, PLXDC2, POLM, PSG4, RBMS3, RBP7, RGS9, RTEL1, S100P, SAA4, SAMD9, SBSN, SCN9A, SDK1, SELENOM, SERPINB2, SIGIRR, SLC1A3, SLC22A3, SLC6A8, SLC7A7, SPHK1, SSX1, STAT4, STC2, TCN1, TFPI2, TMEM139, TMEM154, TMEM88, TNC, TNFRSF1B, TNS4, TPD52L1, TRIB3, TSPYL5, ULBP2, VCAN, VEGFA, VSTM1, ZNF404, ZNF670

Column: pone.0027355.s005.xls-MDA-MB231_Genes-Unnamed_10
Genes (163): AADAC, ADAMTSL4, ADIRF, ADTRP, ALPP, ANXA10, ASS1, ATP10A, BIK, BIRC3, C3, C4BPA, CCDC190, CCL20, CCL26, CDH4, CDKN1A, CFB, CFP, CH25H, CLDN1, CLDN2, COL1A1, COX7B2, COXFA4L3, CSF3, CST1, CST2, CST4, CST6, CTHRC1, CTSS, CXCL1, CXCL2, CXCL8, DCAF12L1, DCAF4L1, DEPP1, DKK3, DMBT1, DRC10, EFEMP2, EID3, ENG, FAM133A, FAM24B, FAXDC2, FZD4, GABARAPL1, GCNA, GGTLC1, GPNMB, H2AC16, H2BC21, H2BC5, HLA-B, HOXB6, HSD11B1, HTRA1, ICAM1, IFFO1, IFI44, IFIH1, IGFBP6, IL12RB1, IL1B, IL23A, IL32, IL6, INHBA, INSIG1, IRAK2, ISG20, ITGBL1, JCAD, JUP, KISS1, KRT17, KRT86, LAMC2, LAMP3, LAPTM5, LIMD2, LUM, LY6K, LYPD3, MAMDC2, MANSC1, MAP3K7CL, MED24, MFAP2, MLLT11, MMP3, MUC1, NFKBIA, NFKBIZ, NMB, NRIP1, NXT2, OASL, ODAPH, PABIR3, PDZK1IP1, PF4, PGCKA1, PGM2L1, PI3, PLA2G4C, PLCG2, PLEKHO2, POLM, PSG4, PSG5, PSG9, PTGES, PTGS2, PTN, RBMS3, RCN3, RSAD2, RTEL1, S100P, S100Z, SAA4, SAMD9, SAMD9L, SBSN, SCN3A, SCN9A, SELENOM, SERPINB2, SIGIRR, SLC12A8, SLC7A7, SLCO4A1, SP140, SPHK1, SPTLC3, SSX1, STAT4, STC2, STRIP2, TCN1, TFPI2, THBD, TMEM88, TMPO, TNFAIP3, TNFRSF1B, TNS4, TPD52L1, TRIB3, TRIML2, TRPM4, TSPAN1, TSPYL5, VCAN, VSTM1, ZBTB1, ZC3H12C, ZG16B, ZNF404, ZNF670

Column: pone.0027355.s005.xls-MDA-MB231_Genes-Unnamed_14
Genes (137): AADAC, ADIRF, ADTRP, ALDH1A3, ALPP, ANKRD30B, ASS1, ATP10A, BBLN, BIK, BMP4, C3, C4BPB, CCDC190, CCDC3, CCL20, CD14, CDKN1A, CEMIP, CFB, CLDN2, CMKLR2, CNKSR3, COL1A1, COX7B2, COXFA4L3, CPED1, CSF3, CST1, CST2, CST4, CTHRC1, CTSS, CXCL1, CXCL2, CXCL8, CXCR4, DCAF12L1, DCAF4L1, DENND2A, DKK3, DMBT1, DRC10, EFEMP2, ENG, FAM133A, FAM24B, FAXDC2, FBXO32, FCGBP, FHDC1, FZD4, FZD7, GCNA, GNG11, GNG2, GPNMB, H2BC21, HLA-B, HLA-DRA, HOXB6, HSD11B1, ICAM1, IFFO1, IL12RB1, IL1B, IL6, INSIG1, IRAK2, ISG20, ITGBL1, JUP, KRT86, LAMC2, LAPTM5, LYPD3, MANSC1, MAP3K7CL, MED24, MERTK, MFAP2, MLLT11, MMP3, MUC1, NFKBIA, NRIP1, NXT2, ODAPH, PCDH7, PDZK1IP1, PF4, PGM2L1, PI3, PLA2G4C, PMEPA1, POLM, POPDC3, PTGES, PTGS2, RASSF2, RCN3, RSAD2, RTEL1, S100P, S100Z, SAA4, SELENBP1, SERPINB2, SIGIRR, SLAMF7, SLC12A8, SLC16A2, SLC7A7, SLCO4A1, SNN, SP140, SPHK1, SPP1, SSX1, STC2, STEAP1, TBX4, TCN1, TFPI2, THBD, TNC, TNFAIP3, TNFRSF1B, TNFSF15, TNS4, TPD52L1, TRPM4, TSPYL5, VCAN, ZBTB1, ZC3H12C, ZG16B

Column: pone.0027355.s005.xls-MDA-MB231_Genes-Unnamed_18
Genes (119): AADAC, ADIRF, ADTRP, ALDH1A3, ALPP, ANKRD30B, ATP10A, BICC1, BIK, BMP4, BST2, C3, C4BPB, CCDC190, CCDC3, CCL20, CD14, CD82, CEMIP, CLDN2, CLTRN, CNKSR3, COL1A1, COX7B2, COXFA4L3, CPED1, CSF3, CST1, CST2, CST4, CTHRC1, CTSS, CXCL1, CXCL2, CXCR4, CYFIP2, CYP1B1, DCAF12L1, DCAF4L1, DENND2A, DHCR7, DKK3, DMBT1, EFEMP2, ENG, FAM133A, FAM24B, FBXO32, FCGBP, GJA1, GNG11, GNG2, H2BC21, HLA-B, HLA-DRA, HNF1B, HOXB6, HSD11B1, ICAM1, IL12RB1, IL1B, INSIG1, IRAK2, ITGBL1, KRT86, LAMC2, LAPTM5, MANSC1, MAP3K7CL, MED24, MFAP2, MFGE8, MLLT11, MMP3, NRIP1, NXT2, ODAPH, PBX1, PCDH7, PI3, PLA2G4C, POLM, POPDC3, PSG9, PTGS2, RASSF2, RTEL1, S100P, S100Z, SAA4, SELENBP1, SERPINA1, SERPINB2, SGSH, SH3TC2, SIGIRR, SLAMF7, SLC7A7, SLCO4A1, SP140, SPHK1, SPP1, SSX1, STC2, STEAP1, TBX4, TCN1, TFPI2, TNC, TNFRSF1B, TNFSF9, TNNT1, TNS4, TRIB3, TSPYL5, VCAN, VIPR1, ZC3H12C, ZG16B

Column: pone.0027355.s005.xls-MDA-MB231_Genes-Unnamed_22
Genes (114): AADAC, ADGRG1, ADIRF, ALDH1A3, ALPP, ANKRD30B, ATP10A, BICC1, BIK, BST2, C3, C4BPB, CCDC190, CCDC3, CCL20, CD14, CFB, CLDN2, CLTRN, CMKLR2, CNKSR3, COL1A1, COX7B2, COXFA4L3, CSF3, CST1, CST2, CST4, CTHRC1, CTSS, CXCL1, CXCL2, CXCR4, CYFIP2, DCAF12L1, DCAF4L1, DENND2A, DKK3, DMBT1, EFEMP2, ENG, EYA4, FAM133A, FAM24B, FBXO32, FCGBP, FHDC1, GJA1, GNG11, GNG2, GSAP, H2BC21, HLA-B, HLA-DRA, HNF1B, HSD11B1, ICAM1, IL12RB1, IL1B, IRAK2, ITGA10, ITGBL1, KRT86, LAMC2, LAPTM5, MANSC1, MAP3K7CL, MED24, MFAP2, MFGE8, MLLT11, MMP3, MTMR11, NFKBIA, NXT2, PCDH7, PI3, PLA2G4C, POLM, POPDC3, PSG9, PTGS2, RASSF2, RHOJ, RTEL1, S100P, S100Z, SAA4, SELENBP1, SERPINA1, SERPINB2, SH3TC2, SIGIRR, SLAMF7, SLC7A7, SLCO4A1, SP140, SPHK1, SPP1, SSX1, STC2, STEAP1, TBX4, TCN1, TFPI2, TNC, TNNT1, TNS4, TRIB2, TSPYL5, VCAN, VIPR1, ZC3H12C, ZG16B

Column: pone.0027355.s005.xls-MDA-MB231_Genes-Unnamed_26
Genes (112): AADAC, ADGRG1, ADIRF, ADTRP, ALDH1A3, ALPP, ANKRD30B, ASPHD2, ASS1, ATP10A, BIK, BMP4, BST2, C3, C4BPB, CCDC3, CCL20, CEMIP, CFP, CLDN2, CLTRN, CMKLR2, CNKSR3, COL1A1, COX7B2, COXFA4L3, CPED1, CSF3, CST1, CST2, CST4, CTHRC1, CTSS, CXCL1, CXCL2, CXCL8, CXCR4, DCAF4L1, DENND2A, DMBT1, EFEMP2, ENG, EVA1C, EYA4, FAM133A, FAM24B, FBXO32, GJA1, GNG2, GSAP, HLA-B, HLA-DRA, HSD11B1, ICAM1, IL12RB1, IL1B, IL6, IRAK2, ITGBL1, KRT86, LAMC2, LAPTM5, MAL2, MAP3K7CL, MED24, MFAP2, MFGE8, MMP3, NFKBIA, NXT2, PBX1, PCDH7, PI3, PLA2G4C, POLM, POPDC3, PSG4, PSG9, RASSF2, RCN3, RTEL1, S100P, S100Z, SAA4, SELENBP1, SERPINA1, SERPINB2, SH3TC2, SLAMF7, SLC16A2, SLC2A10, SLC4A4, SLC7A7, SLCO4A1, SP140, SPHK1, SSX1, STC2, STEAP1, TBX4, TCEA3, TCN1, TFPI2, TNC, TNFAIP3, TRIML2, TSPYL5, VCAN, VIPR1, ZC3H12C, ZG16B, ZNF114
